Paper: PMC9966268
Gene lists read by software from the paper's tables and supplementary files (Rummagene). Names were converted to human gene symbols, whatever the organism studied; row order is not kept.

Column: ijms-24-04053.nxml--MM_Compound; ijms-24-04053.nxml--Target
Caption: ligands and the majority of the macromolecular residues that were involved in the interactions (**Table 3**)  Grid box coordinates used in molecular docking studies: the coordinates of the grid box for all of the macromolecular targets belonging to the DDR pathway used in the current studyAPE-1ATRATMCHK1CHK2PARP-1RPA70TOP1TOP2BWEE1
Genes (9): WEE1, CHEK1, ATR, CHEK2, RPA1, TOP2B, ATM, TOP1, PARP1
